Paper: PMC5909954
Gene lists read by software from the paper's tables and supplementary files (Rummagene). Names were converted to human gene symbols, whatever the organism studied; row order is not kept.

Column: v1.xml-Table_1-Gene
Genes (84): ABAT, ABCB6, ABCD3, ACSS1, ADPRS, ALDH5A1, ATP5MC1, BCL2L1, BIK, BMF, BNIP3, CHDH, CLIC1, CNP, COQ10B, COQ4, CPT1A, CPT2, DDX28, DHODH, DHRS1, DNAJC19, DYNLL1, DYNLL2, FARS2, GRPEL2, HK2, HRK, HSPA1L, HSPE1, LGALS3, MALSU1, MCL1, MIEF2, MLYCD, MMAB, MRM2, MRPL49, MRPL51, MRPS17, MRPS18C, MRPS21, MRPS26, MRPS30, MRPS31, MTERF1, MTERF2, MTFR2, MTX3, NDUFAF5, OAT, OGA, PDP2, PIM2, PLD6, PMAIP1, POLG, PPARGC1A, PPP3CC, RAB11FIP5, RAD51, RNF144B, SDHAF1, SDHAF2, SFXN2, SFXN3, SFXN5, SH3GLB1, SLC25A14, SLC25A19, SLC25A25, SLC25A29, SLC25A33, SLC25A36, SNN, STAR, TFB1M, TFB2M, TIMM10B, TIMM21, TIMM44, TIMM8A, TRIAP1, TUSC2

Column: v1.xml-Table_1-EnsemblID
Genes (84): ABAT, ABCB6, ABCD3, ACSS1, ADPRS, ALDH5A1, ATP5MC1, BCL2L1, BIK, BMF, BNIP3, CHDH, CLIC1, CNP, COQ10B, COQ4, CPT1A, CPT2, CYP24A1, DDX28, DHODH, DHRS1, DNAJC19, DYNLL1, DYNLL2, FARS2, GRPEL2, HK2, HRK, HSPA1L, HSPE1, LGALS3, MALSU1, MCL1, MIEF2, MLYCD, MMAB, MRM2, MRPL49, MRPL51, MRPS17, MRPS18C, MRPS26, MRPS30, MRPS31, MTERF1, MTERF2, MTFR2, MTX3, NDUFAF5, OAT, OGA, PDP2, PIM2, PLD6, PMAIP1, POLG, PPARGC1A, PPP3CC, RAB11FIP5, RAD51, RNF144B, SDHAF1, SDHAF2, SFXN2, SFXN3, SFXN5, SH3GLB1, SLC25A14, SLC25A19, SLC25A25, SLC25A29, SLC25A33, SLC25A36, SNN, STARD13, TFB1M, TFB2M, TIMM10B, TIMM21, TIMM44, TIMM8A, TRIAP1, TUSC2
